Paper: PMC3631213
Source: Rummagene, which extracts columns of genes from supplementary tables. Genes are given as human symbols even where the study used another organism, and not in the table's order.

Column: pone.0061428.s002.docx-0-Cut-off_at_180_1
Caption: were identified, and at the distance level of 100, 52 distinct clusters were identified (**Table S2**)  Comparison of the clusters obtained according to different cut-offs at 500, 180 and 100 of the dendrogram generated by BIOTYPER software (version 2, Bruker Daltonics).(DOCX)  Click here for additional data file
Genes (10): C5, C3, C4A, C7, PLAC8, C9, C2, C12orf57, C6, SUPT20H
